Paper: PMC10079750
Source: Rummagene, which extracts columns of genes from supplementary tables. Genes are given as human symbols even where the study used another organism, and not in the table's order.

Column: 10571_2022_Article_1261.nxml--Gene
Caption: elevated in the proneural GBM subtype compared to classical and mesenchymal GBM subtypes (Table **7**)  Differential expression of genes encoding ubiquitin conjugases in TCGA DatasetUBE2OUBE2E3UBE2IUBE2NUBE2NLUBE2CUBE2S
Genes (5): GRWD1, SHKBP1, TGFB1, NUP62, FBXO17

Column: 10571_2022_Article_1261.nxml--TCGA
Genes (7): UBE2NL, UBE2E3, UBE2S, UBE2O, UBE2I, UBE2C, UBE2N
